Paper: PMC7241771
Gene lists read by software from the paper's tables and supplementary files (Rummagene). Names were converted to human gene symbols, whatever the organism studied; row order is not kept.

Column: pone.0222373.s004.xlsx-FC4vs0_pvalue_0_05-FUNCTION_OF_PUMILIO_GENES_IN_HUMAN_EMBRYONIC_STEM_CELLS_AND_THEIR_ROLE_IN_STEMNESS_AND_CARDIOMYOGENESIS_Silva_I_L_Z_et_al
Caption: at D1 and D4 of differentiation were compared with those at D0 (undifferentiated ESCs) (**S1 Table**)  Differentially expressed mRNA targets of PUM1 and PUM2.“FC4vs0_pvalue<0.05”: Differentially expressed mRNA targets of PUM1 and PUM2 in polysomes at day 4 vs day 0 of the cardiomyogenesis of hESCs. “FC1vs0_pvalue<0.05”: Differentially expressed mRNA targets of PUM1 and PUM2 in polysomes at day 1 vs day 0 of the cardiomyogenesis of hESCs.(XLSX)  Click here for additional data file
Genes (525): ABCA5 ABLIM3 ACVR1B ADAMTS5 ADAMTS6 ADM ADSS2 AGBL4 AGXT AHDC1 AHSA1 AKAP1 AKAP13 AKAP6 AKIRIN1 ALDH1A2 AMH AMIGO2 AMOTL2 ANO4 ANP32B AP1S1 APOA1 APP APPL1 AQP3 AQP5 ARAF ARF1 ARFGEF1 ARHGAP25 ARID5B ARK2C ARK2N ARRB1 ASPG ATL3 ATP10A ATP11B ATP1B3 ATP6AP2 ATP6V1B2 AZIN1 B3GAT2 B3GLCT B4GALNT3 BAALC BAIAP2 BAP1 BCAR3 BCL2L11 BCR BGN BICD1 BLTP3B BMP2 BOK BRI3 BTG1 BUB1B C10orf71 C12orf57 C1GALT1 C5orf24 CACHD1 CADM1 CALM3 CAMKK2 CAPN2 CAPRIN1 CAPS CASP3 CAV1 CBFB CCDC106 CCN1 CCN2 CCN3 CCNC CCNG2 CCNI CCNYL1 CD2AP CD9 CDH23 CDK7 CDKN1A CDKN1C CDV3 CEBPA CELF2 CENPT CHD7 CHEK2 CHIC1 CHMP1A CHMP7 CHST11 CLASP2 CLCC1 CLEC2D CLIC4 CMTM3 CNTN5 CNTNAP1 COL13A1 COL15A1 COL1A1 COL4A2 COQ10B CPE CPEB4 CPSF2 CPT1A CR1L CRYBG1 CTDSP1 CXADR CXCR4 CYB5R3 CYP2B6 CYP2U1 DAB2 DBT DCBLD1 DCP2 DCUN1D1 DCUN1D5 DDHD2 DDX21 DGKE DIO2 DISC1 DKK1 DLAT DLL3 DLST DMXL1 DNAJB5 DOCK3 DPF3 DUSP16 DUSP6 EBF3 EFNA1 EFNB1 EHD1 ELF3 ELK1 EMP2 EPB41L4B EPOR EPRS1 EPS15 ERMP1 ETS2 ETV4 EVL EXOC2 FARP1 FAS FBXL14 FBXO21 FBXW11 FCHSD2 FGB FIS1 FLT1 FMNL3 FN1 FNBP1L FNDC3B FOS FOXA1 FOXC1 FOXF2 FOXN2 FOXN3 FOXP1 FRMD5 FRMD6 FRMPD2 FTH1 FZD3 FZD7 GABPB2 GADD45A GALNT17 GAS1 GAS2L1 GAS6 GATA2 GCA GCLM GFM1 GLI3 GNB5 GNG2 GNL3 GNPTAB GOLGA8A GPRC5A GRB10 GRHL1 GSTM3 GYG2 H1-0 HASPIN HERC3 HES1 HESX1 HIPK2 HLCS HLX HNMT HOXB2 HOXB3 HOXB9 HRAS HSD17B12 HSF2 HSPE1 HTR7 ID2 IDH3A IER5 IFI16 IFNGR2 IL15 IL1R1 IL1RAP INPP4B IPO7 ITGA2 ITGA6 ITPR1 ITSN2 JCAD JMJD1C KALRN KCNAB2 KCNH5 KCNJ5 KCNJ6 KIF1B KLHDC9 KPNA2 KRT18 KRT23 L2HGDH LGR5 LIFR LIX1L LRIG2 LRP8 LRRC28 LYPD6 LZTS2 MACROH2A2 MAN1C1 MAPK6 MARK4 MATN2 MBNL1 MBNL2 MBOAT2 MEGF10 MET MEX3A MKRN1 MN1 MOSPD3 MRPS35 MSX1 MTF2 MTM1 MTMR12 MUC15 NAV3 NCKAP5L NCOR2 NDFIP1 NDST3 NECTIN3 NELL2 NENF NEXN NF1 NFE2L1 NFE2L2 NFKBIA NFKBIZ NISCH NLGN2 NLGN4X NLRP2 NOS1 NPTX1 NR2F1 NR3C1 NRG3 NRIP1 NRXN3 NTN4 NUFIP2 NUP205 OPA1 OPN3 ORMDL3 OSBPL10 OTUD4 OTUD6B PAK1 PAK1IP1 PALB2 PARD6B PARG PARP6 PBX3 PCDH7 PDE4D PDK4 PEX14 PHACTR3 PHC2 PIK3CB PIM1 PIM2 PITX2 PLSCR1 PMP22 PNO1 PODXL POLD2 POLR2J PPAT PPM1H PPP1R1A PPP1R9B PPTC7 PRKCE PRMT2 PROM1 PRPS2 PTGES3 PTPN13 PTPN5 PTPRE PTPRK PTPRO PWWP2A RAB27A RAB3GAP2 RAB6A RABGEF1 RABL2B RAI1 RALGPS2 RBM27 RBMS1 REEP1 RETREG2 RHOB RHOT1 RIOX2 RIPOR2 RMND5B RNF138 RNF19A ROBO1 RPE RRM2B RRN3 RRP1B RUMY2 RUNX1T1 RWDD3 SACM1L SAP30L SBF2 SCAND1 SEMA3C SEMA6D SENP2 SEPHS1 SERBP1 SERF2 SERPINA1 SETD1B SFSWAP SGMS1 SGSM1 SH3PXD2A SH3RF2 SHMT2 SINHCAF SIRT1 SLC13A5 SLC16A1 SLC17A5 SLC20A2 SLC26A2 SLC35A5 SLC38A1 SLC38A2 SLC39A10 SLC39A13 SLC43A1 SLC6A15 SLC7A1 SLC7A11 SLC8A1 SLTM SMAD7 SMARCA2 SMPDL3A SNRPB SNTB2 SNX1 SOCS6 SORBS2 SPAG16 SPIRE2 SPON1 SPRY2 SPTLC2 SREBF1 SREK1 SSTR1 STARD4 STC2 STX16 STX2 SVEP1 SWAP70 SYCE1L TACSTD2 TAFA5 TBC1D12 TBC1D23 TBK1 TBX3 TCEA1 TEC TENT5A TES TFAM TFAP2C TFDP1 TFPI THRB THSD4 THYN1 TIFA TJP1 TLE3 TLK1 TM4SF1 TMEM106B TMEM132C TMEM54 TMTC2 TNFAIP6 TNRC18 TNRC6A TNS2 TNS3 TPM1 TRIAP1 TRIB2 TRIM69 TRUB1 TSC22D1 TSPAN3 TUBE1 TULP4 UBE2G1 UBQLN1 UBXN6 UGCG UGT3A1 UNC119 UNC13C UNC5CL USP21 USP32 USP8 VAMP2 VAV3 VGLL3 VKORC1L1 WASL WDR13 WDR44 WEE1 WIPI2 WNT3 WNT5A XPOT YAP1 YIPF6 YPEL2 YPEL3 YWHAG ZBTB38 ZC3H15 ZC3HAV1L ZDHHC6 ZFAND3 ZFAND6 ZFHX2 ZHX1 ZMIZ1 ZMYND8 ZNF398 ZNF438 ZNF440 ZNF503 ZNF521 ZNF532 ZNF585A ZNF664 ZNF710 ZNF711 ZWILCH

Column: pone.0222373.s004.xlsx-FC1vs0_pvalue_0_05-FUNCTION_OF_PUMILIO_GENES_IN_HUMAN_EMBRYONIC_STEM_CELLS_AND_THEIR_ROLE_IN_STEMNESS_AND_CARDIOMYOGENESIS_Silva_I_L_Z_et_al
Genes (522): ABCA5 ABCC5 ABHD2 ABHD5 ABI2 ABL2 ABLIM3 ACBD3 ACSL4 ACVR1B ACVR2B ADAM23 ADAMTS5 AGA AGAP1 AGBL4 AGXT AHSG AKAP13 AKAP6 AKAP8L AKIRIN1 ALS2CL AMH AMOTL2 ANKRD50 ANO4 ANP32B AOC3 AP4S1 APEX1 APOA1 AQP3 AQP5 ARCN1 ARFGEF1 ARHGAP25 ARHGAP5 ARHGDIB ARID5B ARK2C ARL6IP1 ARMCX2 ARMCX6 ATF7IP ATL3 ATP11B ATP1B3 ATP6AP2 ATP6V0E1 ATP6V1G1 ATRNL1 AZIN1 BAIAP2 BAP1 BCKDHB BCL2L1 BCOR BICD1 BLTP3B BRD10 BRI3 BRWD1 BTG1 BTN3A3 C12orf57 C12orf76 C1GALT1 C5orf24 CACHD1 CADM1 CALCOCO2 CALM1 CALM3 CAPN2 CASP3 CAV1 CBFB CCDC43 CCDC80 CCN2 CCN3 CD2AP CD46 CDC14B CDH23 CDKN1A CDKN1B CDKN1C CDON CELF2 CENPO CENPT CEP170 CEP290 CFDP1 CHEK2 CHIC1 CHM CHML CHMP1A CHTF8 CLIC4 CLPTM1 CMTM3 CNOT1 CNTN3 CNTNAP1 COG6 COL13A1 COL4A2 CP CPE CPT1A CR1L CREBZF CTDSP1 CTDSPL CXCR4 DAB2 DBT DCP2 DDHD2 DENND11 DGKE DIO2 DKK1 DLG2 DMXL1 DNAJB14 DOCK1 DOCK3 DOCK9 DUSP6 EBF3 ECHDC2 ECHS1 EDEM1 EDEM3 EHD1 EIF4A3 EIF4B ELF3 ELK1 ELL2 EML4 ENOX1 ENSA ENY2 EPB41L4B EPHB4 EPHX2 EPRS1 EPS15 ERH ERMP1 ETNK1 ETV4 EVI5 EXOC2 FAM234B FBXO21 FBXO25 FBXO30 FBXO32 FBXW11 FGFR1OP2 FHDC1 FIS1 FJX1 FLT1 FNDC3B FOS FOSL2 FOXA1 FOXM1 FOXN2 FOXN3 FOXP1 FOXRED1 FRMD5 FZD3 FZD6 G2E3 GALNT17 GAPDH GAS2L1 GAS2L3 GBGT1 GCA GKAP1 GLCCI1 GMCL1 GNAI1 GNG2 GNPTAB GOLM2 GOLT1B GOPC GPR143 GPRC5A GRAMD1B GRB10 GSK3A GYG2 HASPIN HAUS4 HECA HLX HMGB3 HMOX1 HNMT HNRNPH3 HRAS HRC HSD17B12 IDI1 IFI16 IFIT1 IFT70A IFT80 IGBP1 IL15 IL1R1 INPP4B INPP5A INTS8 IPO7 IRF2BP2 ITPR2 IVNS1ABP JCAD KBTBD7 KCNIP1 KCNJ5 KCNJ6 KCNT2 KHDC4 KIAA1191 KIF5B KLHL15 KMT5B KRT18 KRT23 L1CAM L2HGDH LGR4 LGR5 LNPK LRIG2 LRP8 LYRM7 LZTS2 MAFG MAN1C1 MAP4K3 MAPKAP1 MAPRE3 MATN2 MEGF10 METTL4 MFN1 MGAT4B MIB1 MINDY2 MKNK2 MKRN1 MN1 MON2 MORC3 MORN4 MOSPD3 MPHOSPH9 MPZL2 MSX1 MT1E MT1H MTF2 MTM1 MTMR12 NAV2 NAV3 NCDN NCOA3 NDFIP1 NDST3 NELL2 NFE2L2 NFIL3 NFKBIZ NHLRC2 NPTX1 NRIP1 NUFIP2 NXF1 OPA1 OPN3 ORMDL3 OXR1 PAK1 PAM PANK1 PAQR3 PARD6B PBX3 PCDH7 PCSK7 PCYT1B PDCD7 PDE3A PDE4D PDK4 PGAM1 PHACTR2 PHACTR3 PHC2 PHF10 PIK3CB PIM1 PIMREG PITPNB PJA2 PLA2R1 PLEKHA1 PNRC1 PODN PODXL POLD2 POLR2F PPAT PPM1K PPP1R13B PPP2R5A PPP4R1 PRKN PRMT2 PRPF18 PRSS23 PSMG3 PTEN PTPN1 PTPN5 PTPRK PURB PWP1 PWWP2A QKI RAB12 RAB3IP RAB5B RAB6A RAB7A RAD17 RAD54B RAI1 RAMAC RBM12B RBM19 RBM25 RBM33 RBM39 RCAN1 RCOR1 RETREG2 RGMB RHOB RHOT1 RIOX2 RIPOR2 RNF31 ROBO1 RPE RPL15 RPL22L1 RPS20 RPS6KA5 RRM2B RSBN1 RSRC2 RTKN RUMY2 RUNX1T1 SAMD8 SBF2 SCAMP1 SCARB2 SEMA6D SENP6 SEPHS1 SERBP1 SERF2 SERINC3 SERPINB8 SETD1A SETD1B SF3B4 SFSWAP SGMS1 SGPP1 SGSM1 SH3RF2 SHMT2 SINHCAF SIRT1 SLC16A1 SLC20A2 SLC25A37 SLC2A1 SLC35A1 SLC35A5 SLC38A2 SLC39A10 SLC6A15 SLC7A11 SMAD5 SMAD7 SMARCC2 SNCA SNRK SNRPB SNTB2 SNX1 SOCS5 SORBS2 SPAG1 SPON1 SPTBN1 SREBF1 SRRM1 SRRM4 SSTR1 ST8SIA6 STARD4 STC2 STOM STRN3 STX12 STX16 SUCLG2 SURF2 SVIL SWAP70 TACC2 TACSTD2 TBC1D23 TBX3 TENT2 TET1 TFAP2C TFDP1 TFPI THAP2 THRB TIMM8B TLE4 TLK1 TM4SF1 TMED5 TMEM106B TMEM50B TMEM68 TMF1 TMTC1 TNRC18 TNRC6A TNS2 TOP2A TPD52L2 TPM1 TRAPPC4 TRIAP1 TRIO TRRAP TTC17 TTC32 TUBA1B TUBE1 TXNL4B UBA2 UBE2G1 UBE2W UBL3 UBQLN1 UGCG USP32 USP6 USP8 VAMP4 VCPIP1 VTI1A WDFY3 WDR5 WIPI2 WNT3 WNT9A WSB1 XPOT YIPF4 YIPF6 YPEL4 ZBTB34 ZBTB44 ZC3H18 ZC3H6 ZDHHC3 ZDHHC6 ZFAND6 ZFP1 ZFP36 ZFP37 ZHX1 ZKSCAN1 ZMIZ1 ZMYM2 ZNF146 ZNF230 ZNF275 ZNF292 ZNF510 ZNF585A ZNF605 ZNF664
